Paper: PMC5356834
Gene lists read by software from the paper's tables and supplementary files (Rummagene). Names were converted to human gene symbols, whatever the organism studied; row order is not kept.

Column: oncotarget-08-2694.nxml--Enzyme
Caption: ACY-24**1**  Inhibition of HDAC enzymes by ACY-241HDAC1HDAC2HDAC3HDAC4HDAC5HDAC6HDAC7HDAC8HDAC9
Genes (9): HDAC1, HDAC2, HDAC3, HDAC4, HDAC5, HDAC6, HDAC7, HDAC8, HDAC9
